Source: Rummagene, which extracts columns of genes from supplementary tables. Genes are given as human symbols even where the study used another organism, and not in the table's order.

Genes (18): SLC39A10, MT1A, SLC39A14, MT2A, MT1M, MT1G, SLC30A9, SLC30A1, SLC39A1, SLC39A4, SLC39A7, SLC39A11, SLC39A6, SLC39A9, MT1H, MT1F, MT1X, MT1E
Column: Supplementaryfile1.docx-1-Unnamed_0

Genes (6): SLC39A14, SLC39A11, SLC30A9, SLC39A6, SLC39A9, SLC30A1
Column: Supplementaryfile1.docx-2-Gene

Genes (7): SLC39A6, SLC30A9, SLC39A11, SLC39A10, SLC39A9, MT1X, SLC39A14
Column: Supplementaryfile1.docx-3-Gene

Genes (7): MT1F, SLC39A9, MT2A, MT1E, SLC39A11, SLC39A10, MT1X
Column: Supplementaryfile1.docx-4-Gene

Paper: PMC13561944
